Paper: PMC9223852
Source: Rummagene, which extracts columns of genes from supplementary tables. Genes are given as human symbols even where the study used another organism, and not in the table's order.

Column: ijms-23-06702.nxml--Target_mRNA_s_Function
Genes (14): THBS1, APAF1, KLF15, FOXD1, PTEN, CAV1, MXI1, PTPN1, STAT3, APC2, DKK1, CASP7, SMAD7, PDHB
